Paper: PMC4445846
Gene lists read by software from the paper's tables and supplementary files (Rummagene). Names were converted to human gene symbols, whatever the organism studied; row order is not kept.

Column: v1.xml-Table_1-Symbol
Genes (16): COMT, CYP2C19, CYP2C9, CYP2D6, CYP3A4, CYP3A5, DRD1, GCH1, GRIN2A, HTR2A, KCNS1, MC1R, OPRD1, OPRM1, SCN9A, TRPA1
